Source: Rummagene, which extracts columns of genes from supplementary tables. Genes are given as human symbols even where the study used another organism, and not in the table's order.

Genes (6): EP300, NCOR1, HDAC2, TFDP1, STAT5B, WT1
Column: jpm-13-00985.pdf-5-Unnamed_0

Genes (7): HDAC2, FLI1, STAT5B, NCOR1, WT1, SP1, EP300
Column: jpm-13-00985.pdf-6-Unnamed_0

Paper: PMC10302315
